Paper: PMC6011386
Gene lists read by software from the paper's tables and supplementary files (Rummagene). Names were converted to human gene symbols, whatever the organism studied; row order is not kept.

Column: mmc2.xlsx-GEN8134-Gene_names
Caption: Multimedia component 2
Genes (1703): TFAM, CNN2, SRPX2, AHNAK, FIS1, IGF2R, COL15A1, STX12, NACA, YWHAG, RAB5B, B4GALT1, SGPL1, ANKH, SLC25A12, CHID1, XPOT, LARS1, RPL37A, TECR, SF3B4, SKIC3, USP14, CDS2, COX4I1, HMOX2, GMPPA, PARVA, SCAMP1, TPP1, GRSF1, RPS11, PSMD5, CYP1B1, CKAP4, TNXB, IPO5, RARS1, STX7, PDHX, CAMK2D, RALY, RPS9, ADAR, TARDBP, MATR3, FLOT1, PIGU, ASCC3, EPN1, VDAC1, IER3IP1, AP3D1, PRDX3, STAU1, NUCB1, LMF2, SSR4, SNU13, BLVRB, SPCS3, PTPN11, PSME2, P3H1, DBNL, SORBS3, YIF1B, RAB10, CERCAM, PLBD2, SMC3, ARPC1A, ITGA3, DLST, SNX4, SLC39A7, PGRMC1, CALD1, PDLIM3, MDH2, GDI2, NSF, H1-10, ATIC, TBL2, DUSP3, VNN2, MYH9, SCP2, IMPACT, EIF4E, COMMD3, ACTN1, CEP170, PURA, F13A1, PALM2AKAP2, ARHGEF17, ASNS, PRPF40A, RCN2, S100A16, NUCLEOLIN, AARS1, NPEPPS, RPL31, ACTR1B, ANXA7, BABAM1, HSPH1, PCID2, ITGA1, TMEM165, EPRS1, PTGS2, MFF, B2M, ARFIP1, NIBAN2, UBA2, PDLIM7, FADS3, ANXA11, CRAT, SRGN, PMPCB, SH3PXD2B, GLG1, ALDOA, APRT, NAE1, CAP1, COX7A2L, RTCB, COL1A2, AP2B1, SKIC8, POFUT2, PRPF4, ACOT7, PDGFRB, ALDH18A1, COL5A3, DCPS, CAND1, YWHAQ, GDI1, GMPS, STING1, PAWR, NPLOC4, PSME3, PBXIP1, BID, CHCHD3, ATP1A1, SUCLG1, UQCRC2, ANXA1, PUS7, RPS15, REEP5, ITPA, RCC1, DDX46, RPL23, IMMT, UQCRC1, RAB3B, EPHX1, ERC1, MYADM, TARS1, NUP133, MRPL23, SSB, SNX9, NT5DC2, BANF1, EMILIN1, KATNAL2, MTHFD1, COPB1, CALU, RPL15, CCT6A, NTMT1, CAPRIN1, PSMD13, PRDX6, YIPF3, POSTN, RPL35, VAMP7, LGMN, PRDX2, DRG2, PLEC, DNM2, PDLIM1, SLC1A5, COG7, ANXA4, SPTLC1, COL6A3, EDC4, RPS3, LGALS1, ACTR1A, PGM1, DCTD, BASP1, PSMC5, CHMP6, SNRPB2, MRPL19, ALDH4A1, AGPS, EMC4, CNDP2, PSMB3, ERLEC1, RPS14, RAB32, NOC2L, GPX4, ZC3HAV1, BUB3, APOL2, RPS3A, CUTA, RPL10A, SCRIB, G3BP2, NME1, VCL, SDF4, SH3KBP1, TRMT112, MLEC, PRDX4, RTN4, ACBD3, SNX6, H1-4, MYLK, CSTF2, SNRPC, PTGES2, SMTN, APEH, NOP10, CAV1, ALG1, APPL2, CCT5, COL6A2, CUL4B, GBE1, RAB34, KIAA2013, NEB, PKD2, STAM, PTCD3, AK2, MGST1, NAPA, CPPED1, DNAJA2, SEC61A1, ANO10, IDE, AIMP2, MAT2A, NCKAP1, ARHGEF2, AKR1C1, PTX3, NUP155, EIF2B3, ATP13A1, RPL35A, TPM2, RAC1, AP3B1, CTNNB1, ITPR2, WDR1, MYH14, IPO4, MCCC2, LAMTOR1, ARPC1B, DYNC1LI2, LSS, GNAI3, CTNNA1, DPT, MMP14, RTRAF, TWF2, AGTRAP, PPP1R12A, B3GALNT1, TBCD, TALDO1, RBM14, TAX1BP1, UBE2M, HPRT1, ALDH9A1, RPL27, MRPS34, PSMB1, SCYL1, SHC1, FUBP1, HMOX1, GNL3, ATP5F1A, TAGLN2, EIF4B, WFS1, RMDN3, SPNS1, PC, SDHA, WARS1, SLC7A5, PSAT1, PXN, PPA2, GYG1, REXO2, PNPLA6, RAN, CNOT12, NT5C2, PRMT5, ACTR3, SFXN1, RPLP1, AP1G1, PFDN6, CANX, DERL1, HNRNPF, COL1A1, DYNLT1, UGDH, FERMT2, ELMO2, EIF2B2, COPS8, EDIL3, FMOD, PIP4K2A, TSLIG3A, MRPS22, RPS23, CLTC, PTBP1, TRIM25, FAM91A1, EIF3A, UBA3, P4HA2, SF3B1, COL3A1, ALCAM, SMARCC2, APP, CAT, ADSS2, P3H3, DDOST, MRPL47, U2AF1, CALR, THBS4, SUMF1, NUP88, KTN1, SLC75A1, ACAT1, SURF4, AKR7A2, OPA1, HEXB, PMPCA, SERPINH1, OCIAD1, ATP2C1, FAM3C, RPLP2, NOP2, AK4, SYNE3, HADHA, HSPA9, RAD50, LAMA4, TKT, TES, MPV17, ILF2, ZHX3, DYSF, PFDN2, PGK1, FAM120A, RGN, UACA, RPS24, DNAJA3, PLOD1, ALDH1L2, UBXN4, RACK1, TFRC, GPX8, PRDX1, COPA, DENR, PAFAH1B2, SRP14, RPS28, RPL10, HM13, IFI16, ETF1, NNT, CAPN1, LMNB2, TM9SF4, TMEM109, HSPA5, PFDN4, PCYOX1, GLRX, NDUFA11, PNN, NAP1L1, UBLCP1, MAP2K3, AP3S1, SMPD1, CLIC1, ALDH1B1, DBN1, PLS3, TRPM4, CTSZ, LAMC1, TSLIG3B, HNRNPA2B1, RUVBL2, SYNE1, ITGA2, TPP2, PICALM, CSPG4, RPS16, DHX9, ETFDH, GNAI1, LAS1L, SYNM, SCRN1, RPN1, SRP19, STAT1, TUBB6, PRKCA, FUS, PFKL, ALG2, BAG3, NUP205, DERA, STOML2, RPL6, FGD4, ARFGAP1, GSTO1, LTBP1, TPT1, NDUFS8, ATP5MG, PLIN3, CYBRD1, SNX2, ADD3, ARHGAP1, RPS25, TAGLN, MMAB, VAT1, TGFBI, LMO7, CAVIN1, PRPF19, CD44, RPS19, MED23, PSMA5, IVD, CFL2, LACTB, CAV2, INPPL1, UBFD1, IDH3B, DYNC1I2, RALB, RPL13, GFPT2, MIA2, TPR, SAFB, GPD2, NOC3L, UBE2L3, EML3, PAPSS1, SLC12A4, TLN1, OPTN, ORMDL3, LARP1, SPAG9, CRTAP, NANS, GJA1, DPYSL3, HYOU1, NNMT, SERPINE2, DPM3, NDUFB8, TCIRG1, S100A6, RECQL, CNOT9, PSMC6, RBM25, SEC31A, TRPV2, DSTN, CDC42EP1, NAA10, PAPSS2, HLA-C, LEMD2, GNAQ, KMT2A, NCEH1, UBE2L6, PSMC1, PSMC2, PRAF2, STRN3, CCT4, VDAC2, MYO1C, SF3B3, MRPL50, YBX1, RSU1, SPTBN1, PI4K2A, RPS20, SNTB2, UQCRQ, RPL23A, FXR1, VTA1, AHSA1, PEX11B, CNN1, API5, SNRPF, EIF3I, EIF2B1, RAD23B, COL6A1, SEC61G, BCAT2, USP39, CAMK2G, CLPP, HECTD1, SEC22B, UPF1, CNP, EEA1, PGRMC2, HIBCH, ABR, LRPAP1, RAI14, MPRIP, CYC1, HSDL2, STOM, TPI1, SRPRA, MAGED2, DDX18, ALDOB, PAFAH1B1, VCP, DAD1, GSTP1, CAPZB, PFDN5, EIF3M, RPL22, ATP11C, DDB1, TIMP3, SPTAN1, AFAP1, UBAP2L, GOPC, STRAP, PRG4, LAMB2, GOLIM4, PRKG1, RHOC, EPHA2, AFG3L2, AK3, HSPD1, KANK2, HINT2, ATP1B3, LUM, BLVRA, DPYSL2, SSR1, FN1, ARHGDIA, YWHAH, PCMT1, KHDRBS1, EMD, SRSF6, CARHSP1, PFN2, RRP1, ALYREF, TMSB10, DNASE1L1, RAB2A, ATP6V1A, STRN4, IDUA, HNRNPL, AKR1B1, CROCC, PSMD6, UCHL1, DOCK7, PTPN12, RPS21, CTSB, SUN2, DST, PPFIBP1, PPP1R18, PTPN23, UGGT2, MTDH, MYH11, PRKAR2A, MVP, PPP2R1A, ASL, RAB5A, SERPINB6, RER1, PEX14, IKBKG, CCT7, MYOF, NDUFA10, FAM114A1, RPS10, PDLIM2, HNRNPAB, FAHD1, RPS6, SELENBP1, DARS1, SRSF7, VBP1, IARS1, TMEM126A, EIF2S2, NBAS, COL14A1, SHMT2, DHX15, PARP4, ACIN1, DCTN1, MEDAG, ANGPTL4, ATP5F1B, APMAP, CDKN1A, RPS7, KHSRP, UFL1, TPM1, DDX6, SDCBP, EIF3J, TOP2B, COX5A, SERPINB1, PSMD3, ITPR3, ELOVL5, ZYX, LMNA, PSMA1, PDCD6, NT5E, PRPS1, H1-0, HSD17B4, ALDOC, RPL19, PRPF8, PEAK1, PPP1CB, PTPN1, PCBP2, FLNA, EIF4A3, FLNC, TSFM, RPS27L, RPS18, ABHD12, AIFM1, DERL2, THY1, PSMA2, WNT5A, ESD, RPL18, RPL24, ADRM1, MMUT, AHNAK2, SELENOM, KRT18, ERAP2, PACSIN2, PFN1, ARPC2, U2AF2, SLC25A13, RRAS, MRPS35, LAP3, KARS1, SRP68, G6PD, STAT3, ABI3BP, PRRC1, CLIP1, GNPNAT1, ALDH16A1, TOMM70, COG3, ACO2, NAP1L4, ATP5F1C, RRBP1, PALLD, FKBP8, CYB5R1, ANXA6, NDUFA12, LUZP1, ENDOD1, PRKRA, DCTN4, ABCD3, AP2A2, EXOC4, RBP4, HSPA4, NMT1, TTN, RSL1D1, ANPEP, CDC42, BHMT, DNAJC13, RAB8B, SEC23IP, CDC42BPA, IDH1, RPL17, OSBPL3, GFM1, PPME1, EMC1, TINAGL1, S100A11, COPE, PON2, RPS29, SNTB1, TCP1, PEF1, GNG12, RPS4X, CLTA, RAB3GAP2, PYGL, PRPF6, SKP1, NEK7, PSMC4, PSMD7, IMPDH2, NEXN, PSMA6, BCAP31, SNX18, H1-5, HNRNPH3, NXN, RRP12, ERLIN2, COL8A1, RPL29, ALG5, SRSF1, MEST, EIF4A1, PDHB, MYL6, SNX1, SH3GLB1, ITPRID2, UAP1, LAMP2, COMT, PTGFRN, MVD, SERPINB2, PSME1, TPBG, KRT16, ATP2B1, ATP5PF, ERP44, MRPS31, PAICS, LRPPRC, SYNPO2, RAB23, CYB5R3, RPL9, XRCC6, MACROH2A1, PEA15, ATP5ME, UBE3C, FGF2, MAP1S, ACAD9, FTSJ3, SNRPD3, USP7, GET3, ARL8A, NDUFS4, RAP1GDS1, FLAD1, YIPF5, RFTN1, MYO5C, OGDH, COL2A1, IPO7, EIF2A, DYNC1H1, HMGA1, RPL38, XPNPEP1, HSP90AA1, NIPSNAP2, SNRNP200, GPI, TSG101, DNAJC11, RNH1, CPT1A, TGFB1I1, HACL2, CARS1, RAPH1, LDHA, DCN, PCYT2, OGA, LRRFIP1, LCP1, PML, EIF5B, SNX3, AVEN, VPS16, DDX24, EIF2S1, CUL3, CNN3, GOLGA2, COPS3, RPL5, ILK, CEMIP, THOP1, HSD17B12, ERH, SYNCRIP, IDH3A, MRPS27, TBC1D15, RAB2B, RPL22L1, MBOAT7, LAMTOR5, GPC1, MIA3, PELP1, PODN, CRKL, LRRC59, SVIL, GALNT2, RAB12, TMED9, TXNRD1, SLC3A2, SIPA1L1, ROCK1, OAT, CCDC47, EDEM3, TRIO, LGALS3BP, ETHE1, GLRX5, HP1BP3, RANBP2, NES, AAK1, S100A10, CAPG, KRT9, DECR2, SEC61B, HDLBP, ACTBL2, SDC2, SLC25A1, SEC23A, ISOC2, GPX1, RNPS1, TXN, EIF3D, NID2, NDUFA13, SRM, TRIOBP, ECHS1, EXOC1, CHTOP, GORASP2, RBMS2, GLB1, NDUFA6, ABCE1, NOP56, TRIM38, LDHB, EIF6, SRP72, CCAR2, JAGN1, ENO1, CDIPT, BAG6, MRPL44, RANBP1, PDIA5, BGN, GLO1, MAPK1IP1L, PSMD12, SEC16A, KRT2, HNRNPC, FBL, EIF3K, MAPK1, TP53I11, MGST3, UBR4, ELOC, DDX1, PRDX5, ABCF2, NDUFS2, CPNE1, ESYT1, PCK2, STRN, EIF3L, TOM1, TGOLN2, TMPO, HMGCL, ARFGAP3, TNPO1, P3H4, TRIT1, AKR1A1, COX7A2, EEF1D, CSNK2A2, NDUFV1, MYO1D, USP5, NUP35, HGFAC, SART3, CORO1C, H2BW2, NDUFB9, CYFIP1, CD99, MYBBP1A, KRT10, UBXN1, RAB8A, CPT2, SAR1B, ENG, EEF2, HK1, ANXA5, TIGAR, RASA1, SUGT1, SHOC2, KIF3A, ACTR2, SEC24C, ECH1, LAMB1, MICU1, AP2M1, PSMB4, DECR1, EIF3G, ARMCX3, ITGB1, GBF1, FHL1, YARS2, LPP, PREP, THRAP3, DGKA, PDIA4, ZMPSTE24, INF2, VPS28, CMAS, PPIB, MAP1B, LMAN1, ATP5MK, PRKAA1, SPOCK1, FARSB, NSDHL, SEC63, TOR1AIP1, TUBA1C, SLK, TXLNA, SLC2A1, TDRD15, PPFIA1, GSTM3, RELCH, CAPNS1, DNAJC3, HADHB, RHBDD1, RETSAT, RRS1, GAPDH, PSMD4, HNRNPDL, USE1, GLS, NUP107, PDLIM4, MFN2, TMX4, UBE2N, NOTCH3, C8orf82, RPL11, PCBP1, GAK, PABPC4, CS, TUBB3, SLC25A11, FKBP9, FAP, TBCE, DNAJB11, NUTF2, DLD, MTCH2, CD109, PLEKHG4B, HNRNPD, CLPTM1, PSMC3, RPL34, RBM3, RTCA, FUBP3, C1QBP, KGD4, EIF3E, PLA2G4A, TOMM40, P4HA1, ITGAV, FKBP11, RO60, NDUFA9, CYP51A1, GAPVD1, VAPA, HNRNPA0, SNRPE, STUB1, LOXL2, CHP1, UQCRB, PSMD1, PHB2, TBC1D2, EIF3F, DNAJB4, BCAT1, HSPB6, SFPQ, VARS1, OSTF1, THBS1, DDX17, BCLAF1, ELAVL1, RMDN2, ALDH7A1, ARL6IP5, LMCD1, YARS1, UNC45A, HACD3, KDELR1, SUPV3L1, HMGN1, NAGK, RPL36, USP9X, LRRC47, HSPA8, ARF4, VASP, PSMA4, COL5A2, GNPAT, CDC42BPB, MICAL1, MYO6, SSBP1, MRPS21, GMDS, CCT8, PSMB5, AARS2, FASN, DLGAP4, ROCK2, FDXR, MXRA7, ETFB, FNTA, ABRAXAS2, ACAT2, SLC25A5, PIGK, ITGA8, SET, SRP54, SCFD1, RPL4, DNAJC1, TOR1A, ARF5, PLOD2, PIP4K2C, MAPRE1, BCAP29, VPS26A, S100A13, EHD4, CFAP20, HNRNPUL1, CD276, SACM1L, GSPT1, SRRM1, ASPH, PITRM1, SRPRB, MRPL41, TCOF1, GNA13, NSUN2, LETM1, MRPL13, HADH, ARPC3, HIBADH, MECP2, LSM12, MRPL28, EIF2AK2, TRIM28, CCN2, ATXN2L, IQGAP1, FLNB, COX6C, RLF, SH3GL1, ACAA2, NDUFB10, PSMD11, RHOT2, LAMP1, BAG2, VPS18, EEF1B2, MYL9, TM9SF1, COPS5, CCT2, FNDC3B, HSPG2, APEX1, COPS2, HTRA1, USO1, AHCY, AKAP12, TUFM, RAB7A, NIBAN1, TXNL1, YWHAZ, PPP5C, PTMS, COL5A1, PGLS, LONP1, NPM1, PFKM, IGF2BP2, EPS8, MRPS9, SEL1L, FSTL1, PSMD14, ACOX3, SORBS2, BMP1, FH, CDH13, CRIP2, ENAH, RPL21, PDXK, RUVBL1, RPL8, TMED10, GFUS, TGM2, ARHGAP17, PTRH2, ACTR10, DEGS1, FHIP2A, RPS12, SND1, ECPAS, EIF2B5, SERINC1, AP2A1, SEC24D, EMC3, MRPL4, FLG, LMOD1, ARMCX2, NONO, DNAJC10, FBN1, ATP5PO, LIMA1, GFPT1, ATAD3A, DNM1L, EPS15L1, NDUFB4, VAC14, OXSR1, EPB41L2, SLC25A6, TRAP1, VCAN, SFXN3, CSNK1A1, PIGS, ATL3, RUFY1, RPL14, PURB, APLP2, TM9SF2, POTEI, UBA1, ERO1A, RAB14, KRT5, MMAA, NDUFV2, PRSS23, ATP6V1H, CAPZA2, CSTB, PLAA, ASAH1, MDH1, MCAM, CD81, MYDGF, MAN2A1, VDAC3, PSMB6, ADK, ARMC10, FAF2, MRPL11, PXDN, RPS8, RCN3, RHEB, MTHFD1L, CCT3, MAP1A, NAGA, COL18A1, ACAP2, LRP1, EMC2, NAT10, BTF3, HMGN4, GRHPR, PRKAG1, DPM1, CD59, UTRN, MIF, P4HB, UGGT1, GART, MAGT1, EHD2, LNPEP, HSD17B11, KRT7, AP1S1, GOLT1B, GATD3, PPT1, CSRP2, SOD2, MAP4, CHPF, MYO1E, MCU, PACSIN3, SCAMP4, PYGB, MRPL15, GALNT1, ITGA11, RAB6A, NIPSNAP1, RAB5C, RAB22A, DBT, FSCN1, MRPL49, DNPEP, KPNB1, DDX21, AEBP1, GOLGA4, PEPD, CTTNBP2NL, TNS1, PARK7, MYO1B, RPL30, ACOT9, TBCB, RAB35, SCAMP2, ACSL3, VIM, SNRPD2, CFL1, KRT14, DIAPH1, FKBP15, ATP2A2, ACOT1, CTPS1, DCTN2, SPTLC2, SSR3, MMP2, UBA6, TMED5, ATG3, MARCKS, SNRPA1, DLAT, IARS2, MSN, SUPT16H, RAB21, POLR2M, LOX, XPO1, NUP98, MEMO1, KRT1, SNRPD1, CHMP5, DRAP1, EEF1G, CAVIN3, CNTNAP1, TPM3, CBR1, MYO5A, HMGB1, ERP29, NEK9, SBDS, NDUFS1, ABCF1, CAST, HEXA, COMP, HOOK3, FXR2, MAVS, DHRS7B, YWHAB, CPQ, ARF6, CKAP5, RPN2, FLII, CACYBP, LGALS3, SQOR, ATP6V1E1, TAP1, UGP2, HSD17B10, ILF3, RDH14, LASP1, SCARB2, ERGIC1, HSPA1A, RDH11, FLOT2, RANGAP1, PPP2R2A, TTYH3, SWAP70, SLC25A24, SEC24B, ATP6V1B2, IPO9, RELA, COL12A1, SPCS2, EHD1, ATP1B1, DAZAP1, MCTS1, CRYAB, RAB1A, ATP5F1D, COPB2, RAB18, HERC4, ATL2, CARM1, CPNE3, PDIA6, PDE1C, XRCC5, RNPEP, TAX1BP3, COPS4, PGM3, GMPPB, ADSL, DYNC1LI1, FARP1, RALA, BST1, NARS1, MFGE8, MRPL38, HNRNPH2, MAN2B1, TMED1, ARL1, PA2G4, NQO1, PRKCSH, LMAN2, TBC1D10A, PCOLCE, ACADVL, MACF1, ENPP1, SPTBN4, KPNA4, ATP6V1C1, ATXN2, PLOD3, PPIA, GID8, HLA-B, TUBB, KRAS, C1orf198, MYH10, NOMO1, RPS27, PGD, ITGB5, NDUFA5, ACTN4, GOLGB1, SF3B6, PPM1G, CSE1L, TWF1, PNP, PDIA3, ELMOD2, ITGA5, GPS1, GYS1, AMPD2, RPL28, RCN1, BPNT2, EIF5, COL4A2, TPM4, PRKDC, ARSB, CAD, NOP58, LMNB1, PSMA3, STT3A, STIM1, ETFA, ALDH2, GBA1, AIMP1, HSP90AB1, NAMPT, CLIC4, MICAL2, RPS13, AK1, ATP6V0D1, GANAB, SMS, MICU2, GOLGA3, TMX3, HDGF, CAVIN2, CAPN2, PELO, CLCC1, RPL18A, ATP5PD, CTSD, NUP93, GALNT5, COL4A1, MTMR6, GAA, WASHC4, HIGD1A, WASHC5, SLC25A3, ADGRF5, FKBP4, PSMD2, SLIRP, ACAA1, TP53BP1, STIP1, CAPZA1, ACOX1, CKB, RPL32, TTLL12, SCAMP3, MRPL46, VPS13C, STT3B, CLEC3B, ATAD1, NDUFS7, MGAT1, KCTD12, YIF1A, VWA8, MRC2, ESYT2, SLC39A14, VAPB, SPARC, IDH2, NECAP2, TRIM23, NCLN, RPS5, LPCAT2, HSPB1, MRE11, EPS15, SCCPDH, PSMB2, PPA1, IGFBP7, LIMS1, SACS, HUWE1, PKM
